Paper: PMC7506549 (part 4 of 4)
Gene lists read by software from the paper's tables and supplementary files (Rummagene). Names were converted to human gene symbols, whatever the organism studied; row order is not kept.

Column: 41598_2020_72730_MOESM18_ESM.xlsx-8c-Unnamed_2
Caption: Suppl. File 8
Genes (2298): SEC14L4 ROCK2 RFX4 GPR179 LRG1 LRRK1 EEPD1 TK1 FAM171A1 CFAP46 SCN1B FAN1 RHOU AGPAT4 PGBD5 TRIM31 SLC44A5 CLCN7 ATAD2 HLA-DMB FIGN GPER1 FCMR IDO2 RAB17 RALA RAB3GAP2 CCDC33 VAT1L HIVEP1 SPON1 TNXB EREG TNFRSF1A RPS6KL1 MYO5A RCOR3 AP1G1 SPRED2 OLFM3 TBC1D23 SCN5A AMDHD1 USP24 HLA-DQB1 BST2 STARD10 CCL5 CARM1 RSBN1L SERPINH1 PCDHGA8 RAB6B ITPRID2 IL17D NHSL3 VAX2 LRMDA SRRM2 PAQR5 ROBO1 GALNT2 CBX4 TTC34 MYO15A CDH7 LRP2 NCOA3 BIN3 KRT23 SEMA5A MYBPC1 NALCN SRFBP1 SEZ6 OVCH1 PEX11A RADIL UGGT2 NRAP PTAR1 EDEM2 GRB10 PALLD PSME3IP1 ST8SIA5 CA4 KLHL29 OPN3 UBE3B C1QTNF2 SIX6 RASGEF1A RASSF1 ZFYVE27 PPP1R12A DPP4 AK5 FGD3 PML MYOM2 ATP8B1 LCMT1 NOP56 HS3ST3A1 RPL3 SLC38A4 MICA SHISAL1 TBC1D2B SEMA4A PRKN ACSS1 MYH14 CPE VPS13B CHRM5 ZACN N4BP2L2 KHDC4 CLNK HDAC9 LIN7B AOAH GRN CLEC16A SUN1 HLA-DOA AGK TRAF1 MCF2L2 PAX8 KALRN RUBCN ZNF879 CPNE4 ELOVL2 DNAH12 ANKFY1 ZNF490 TM9SF3 TINCR ACP5 SLC1A6 PEX10 PLA2G4D ANK1 SYN3 ZSCAN23 SLC25A21 GRM8 PDE1C PUM2 PPP1R13L CFAP44 SLC16A5 ACIN1 NPRL3 KIAA1958 TACC2 SCN9A ATP5F1A FAM184B TAGAP TAFA2 PSKH2 DYSF NECTIN1 ATAD2B POU5F1 STT3B XKR6 OPCML NOTCH4 FMNL1 PWWP2B PNOC PITPNM2 KCNMB3 APBB2 IGSF21 HNF1B CD96 CTBP1 SCN7A SPRY4 NEDD4L SUSD3 PPP2R2B ZFHX3 XPC MNS1 ENSA ACSM3 DAB1 L3MBTL4 MEI1 H2AC16 SMAD5 SMARCAL1 MFSD6 CTNNA2 GP2 TMEM134 DEFB110 EPHX1 PACS2 DLG1 TANK SORL1 MB MAN1C1 EZH2 MIMS2 GDF6 TM6SF1 AHNAK HM13 WIPI2 BOC SLC9A3 SLAIN1 ACTRT2 GZMM ERICH6B YY1 SLC23A2 DRG2 SF1 RBPJ NCAM1 MUC5B RALGAPB ADH1C SSTR5 GABRB3 RUNDC3A SCN4B FOSL2 TXNDC12 UPP1 GREB1L SEC63 SUPT6H HTRA1 PROX1 JPH1 TMEM71 ZMIZ1 MPZL3 NAALADL2 PSD3 NEU2 TRIM72 TG VSTM5 F13A1 KCNQ1 CUL4A CHMP7 CNTNAP4 ST8SIA3 TAS2R7 GPC5 SHISAL2B PTPN14 PPM1B RSPH14 ENTPD2 MTUS1 PABPN1L PPP2R5C HMMR CCR5 IFT81 RPS6KA2 CLGN B4GALNT2 ZNF716 SCML4 SSH2 CHL1 PDE4DIP TCF7L2 RASSF3 GNG7 LRRC71 SBF2 MYO9B CGB8 CYP3A4 SLMAP ZC3H3 TMCO4 KCNG3 LSAMP LRRC4C OTOF WT1 OASL SUPT3H BRCA1 USP35 METAP1D PLXNA2 CUX1 TLE6 CARD9 SACK1B RRAGC AMH ZBTB8A FBN2 ADARB2 RASL10A EBF1 EMILIN2 SNX24 MTSS1 RAB30 CDH23 BICDL2 C2CD3 MYCBP2 B4GALNT3 NT5C ITGB2 NAAA DIRAS3 HHLA2 COBL LRP1B DLGAP5 LFNG MTIF2 IGF2BP3 EPOP RFTN2 THEMIS2 SCHIP1 DHRS12 MAML3 LRRC75A MXI1 MACO1 P2RX3 CMYA5 STK10 ATP10B SNX29 KCND2 BICC1 TBR1 FOXP1 ADGRV1 SMOC1 RHPN1 MECOM CMSS1 CEP63 UNC5C ARHGAP31 THEM5 CRYM PHLPP1 PTPRR SLC1A5 HNRNPC PKP4 DOCK8 ENO4 JPH2 TBC1D16 RNF180 SUSD6 C10orf71 GOLGA4 ARID4A CHN2 TEX26 FTCD URB1 BTRC SLC9A2 KLHL8 PRB2 DDX10 TASOR ARHGAP1 USP29 NKD1 GAS2 NCCRP1 RAPGEF1 EDIL3 HMGCLL1 BFSP1 FBXO31 CORO1B SLC25A11 PGM1 CDH6 NANOS2 AP2B1 SAPCD1 COBLL1 SATB2 IL38 IGSF22 DKK3 TFDP2 AP2A2 NEFM FBXL13 SYNDIG1 GJC1 RAB8B TMPRSS3 ZMYM4 SF3B3 TMEM108 PCDH7 ZCCHC14 SGSM3 MAGI2 MYH2 THBS4 PRTN3 ST6GAL2 PARD3 BTBD19 KCNH3 TNS1 KRTAP10-12 PLXDC1 OLIG2 ITGA3 SPATA18 STON1-GTF2A1L RPRD1B NRSN1 CHLSN CACNA1D ZFP64 TAP2 HSP90AB1 TEC TMEM266 TCF15 USH1C SLC6A15 MPIG6B RCAN2 BAZ2B SLC19A3 PTPRJ NLRC5 ZNF277 MRTFA CCDC150 REPS1 SYNGR3 KMT5B MLN NWD2 GJA1 ZNF469 AJAP1 GARIN6 NOCT TMPRSS6 HLA-F DNAH2 ZDHHC11 MICAL2 FUCA1 FAM114A1 TM4SF19 MKX WWOX CST6 XYLT1 NCOA2 ABR ZNF329 NWD1 HOXC12 GRK5 EXOC3L2 CLPB NDUFS5 EPB42 RNF213 RAB11FIP1 ACTN1 CSNK1D COLGALT1 BTNL2 ICAM4 XPO5 EPS8 ADGRB3 YIPF7 BACE1 CCDC88C SLC39A11 EFCAB11 SLC28A3 ALPL DNAJC5B TLN2 OR1J2 ATXN1 PPP1R9A MAP3K5 PRKCZ PCTP APAF1 RGS12 FERRY3 SPOCK1 CRYAB TMEM220 KIF6 PLIN5 GNA12 MAP3K9 PITX1 WSCD2 RNFT2 SORCS1 SOX5 GTF2IRD1 TJP1 EXOC7 ABCG1 KDM2A TAF4 FOXL2 ATXN7L3 DYNC1I1 JPH3 RANBP10 METRN TBX15 CYP3A43 EGFR RFX2 SNTB1 TADA2B DENND3 PACSIN2 MFHAS1 KIAA1549 GRIP1 HGD CLVS1 DSCC1 PELI2 KCNE3 AKT1 DOCK4 MYL2 HLCS GCNT4 ERGIC1 FXN CXCR5 SPSB1 PHRF1 ERV3-1 ZNF205 DHDDS PLPP3 GALNT17 BMP1 CHRM2 KRT71 PTPRM DENND1B DAP SVOP SLC36A2 CDYL CFAP184 DGKB NIN PROC BRDT NPY ANKMY1 PTPRN ZNF496 NOS1AP STMN4 HABP2 CNBD2 CYRIB SCN1A PDLIM7 PRPH PLD4 CKLF-CMTM1 PPP1R12B PISD AGO3 MAEA SPTBN2 PCCA PCK1 C1orf198 HERC5 AEBP2 BAIAP2L2 PDE5A MNX1 DDX42 SIAH3 ARID3B CCDC175 MBD5 SLC38A2 FAR2 RORA TBCD CTNNA3 SP1 FLACC1 EIF4E1B ATP10A TRPM2 CNTN1 KMT2B TRMT44 CFAP77 MGAM TP53RK TRMT10A KNDC1 NLE1 MTF1 MYF6 RNF216 KIAA1671 COL20A1 GAS7 SLC2A14 KCNQ3 OR4N5 MDN1 MTERF3 RNF121 CETP SLC22A23 IL33R WDR48 WNT3 ZNF114 HOXB3 FOXK1 GLI3 EXOC3L4 SEM1 CDC73 USP6 HSBP1L1 FER1L5 C2orf66 ALDH1A3 SDS RALGPS1 ZDHHC13 PRMT8 CDC14B PHF21A CDCA7 MPI GABBR2 PLEKHA6 DUOX1 SCARA3 OR51I2 ITPK1 GMCL1 RSAD2 CDH13 CNOT4 HCN1 C1orf74 HIC1 EPHB6 TDRD3 CLVS2 PITHD1 SLC12A7 RCC1 METTL22 FAM110B PRLR TRPC4AP PCSK6 FOXF1 ZNF787 THSD4 ARHGAP25 MTCL1 FBRSL1 SLC36A4 CRISPLD2 PLXNA4 CCND3 SPATA21 C18orf21 HOXC10 CUL1 AGBL1 TOX TMEM45A TMEM121 KCNIP1 EYA4 ZBTB40 MYOF PPME1 TENT4B PLEKHG4B TESC HENMT1 RBPMS2 JAKMIP3 GRTP1 TENM4 FBRS RBPMS CAMK4 RPH3A TMOD1 ERBB4 TRAPPC9 ADAMTS2 SDK1 LRRC59 SIPA1L3 NEIL1 PACRG CHST10 BIN1 MAML2 ZFYVE16 PSEN1 DCPH1 ICA1 SP9 GNL1 C14orf180 INPP5D GPD2 MOG SNORC ZIC1 CLCN6 PADI6 FHOD3 DDO INSL3 STAC3 SERGEF SLC39A10 DNAH5 ZNF827 RP1 CFHR5 RAP1GAP2 CDH15 ATP11A TIMM10 GPR107 PPP2R2C THSD7A SMCO4 SMC4 MARCKS KLHDC7B IGFL3 TRMU EIF3J IL1RN EFHD1 CYP1A1 SPEN PBX1 DNER SERP1 AMPD3 RPS26 NDUFB4 CDKAL1 TLCD5 FLNC INTS3 PPP1CC COL27A1 OXR1 FBLN2 KRTAP2-4 ADTRP TMEM128 FLI1 CDK6 DCD ADAM12 CLYBL ITGA1 CEP104 LBX2 SPINK5 TNNI3K FRMD5 HTR3E RPL11 MEF2C CELF1 NDUFA5 HMOX2 ARAP2 DYM TNS3 PGLYRP2 CABLES1 MTOR NRG2 TMTC2 GFI1B ZNF296 SLC12A1 MYCBPAP ARRDC4 SF3B1 IMMT ZNF423 PCNX2 PSMG1 RAD51B DNM3 HSD17B12 MCCC1 ADAP1 NFKB2 INO80 CANX HERC3 PAPLN LIMK2 ZNF655 MDGA2 PRPSAP1 CFTR SLC14A2 ADGRE3 SMAD3 OTX2 SP5 TOMM5 RIT1 GAREM1 PSMA8 CCNA1 PDCL2 NTNG2 C2 EXOC5 B4GALNT4 ICMT TESPA1 RBM22 HIP1 FAM241B NPR3 KANSL2 NPAS3 HBE1 MVB12B TRIB1 DENND4C MCM2 MSI2 ETV6 UBXN7 CNTN2 ZNF568 STPG4 SPATA6 PRKD1 MAT1A FAM43A PPP1R10 IP6K3 IQCK FKBP6 VWA3B NRARP CACNA2D3 AQP4 PRDM16 SNX18 RPP14 MB21D2 REXO2 ARMC9 HCN2 MYO1H TRPM4 ESPN SGCZ AP2S1 MAP1A RNPS1 MMP28 CTNND2 PROSER2 GUCY2C FAM47E MYT1L ACSL6 INSR CYP7B1 GFRA1 CMC2 AP5Z1 MAP2K5 SMG6 SH3TC1 HMBOX1 RXFP1 MGST3 ZIC4 LNX1 OBSCN OSTM1 DIP2C GCOM1 CEP290 CDR2 FREM1 FAM13A KCNJ12 KIF9 ADAMTS3 NCDN AAK1 THUMPD3 TSBP1 LDLRAD4 APBB3 MGMT PSMA4 MAN2A2 PLCB4 LSM2 ZNF831 DUSP5 FSIP1 PKNOX2 DTNBP1 THEM4 MCUR1 H1-1 USP47 NRXN3 PRSS35 OTOS ATP2B2 ARNT PRKAR1B RASL11B CCDC125 AP3S2 RAN NSG1 IP6K2 FREM2 PLCL2 KANSL1 DCLK3 SIK3 ZNF592 ZFP90 SIM1 ARID1B ENOX1 TTC27 CDC6 ZUP1 DNAJC6 MISP DTHD1 SLC2A2 POU1F1 RBFOX1 PREX2 MALRD1 CAPG DCUN1D3 RALY SOX11 WIPF1 C19orf33 C1orf94 VPS37B AARS1 PDXDC1 TREM1 UBASH3B HSPA2 TRHR TRMT6 IQSEC1 TFAP2B ESYT2 ACTN3 TFEC DOCK5 MEIS1 PODN DES RBM34 CAMTA1 SLC4A11 FAABTP ST7 NRP1 UGGT1 EBF3 PCLO USP39 ARL15 PTCHD3 RSRC2 LMOD1 CPXM2 NID2 SFMBT2 OR8B4 SKOR1 INTS14 PDSS1 LBP TMEM168 JOSD2 LHFPL3 OSBPL9 MYOM1 IRF5 NACA SORCS2 B3GALT5 TDRD5 IFT57 NR6A1 BLOC1S1 NBEA SRMS SETBP1 PCGF3 RTN3 GRAMD2B DTWD1 PIP5K1B DEGS2 RBKS SLC22A24 SAA2 FANCC CRISP2 MYH13 KMO TCP10L DYDC1 TBX1 HIF1A OR9Q2 C4orf36 ABCC1 HOXB1 ZDHHC14 LRIT3 CKS2 KCNN3 NKAIN2 ILRUN OCA2 ITGA6 GRIN2A PKM CHST11 CYP17A1 HERC1 CHST15 TLR1 LAMA3 SMPDL3B VAV3 SS18 TSHR FAM185A NUAK1 RIPPLY3 ACAP2 NFE2L3 SLC4A10 KRT86 L3MBTL2 CEP20 CRB1 CFAP61 RARB RBM6 SLC6A3 MFN2 OR51B6 GUK1 FARS2 PKNOX1 ST6GAL1 JAG2 SGMS1 B4GALT5 HHEX ACACA SLC17A2 DNM1L CFH SERPINA10 HOXD9 ZSCAN18 ETV4 NSMCE4A AQP9 SLITRK5 KIF1B CAMK1D PRAC1 NPBWR2 GAD1 VGLL2 COL12A1 FHIT COPG2 MRO PCDHA7 RGS7 SLC10A4 KIF26B ZP2 WDR70 OR51D1 GREB1 MANBAL SNUPN ZNF488 SFRP4 POGLUT3 TANGO6 RPTOR AGO2 RPH3AL TAF1B PPP1R14A CDH11 H2AC7 ALDH7A1 SYNE3 ST18 TRIM6-TRIM34 UTRN ZNF391 ALX1 CADM2 RIOK1 SMIM20 SSU72 ZNF267 LRBA DGAT1 JAK3 RBP4 WDFY2 TOR1A GPR15LG SND1 MSRB1 ETV3 FTO DRC3 CDAN1 BBS1 CD7 GLRA3 UBE2H STRIP1 HFM1 NUP214 ITGA8 SFTPB STRA8 H2BC12 FERMT2 ACO2 DLGAP1 CCKBR STK11 CLASP1 CPLANE1 PHF20 PARVA C19orf84 HS3ST3B1 TMEM132D PAX6 JAML FAM234A TARS3 C20orf203 BIRC3 AHRR DSTYK CAPZB STAU1 PPM1H MAST4 RNF144B ZFYVE26 CDH8 MARVELD3 PRKG1 DHX38 CDK5 CEP97 ANKS6 GRPEL1 CEP15 PACSIN1 FBXO17 CELSR1 LPIN1 ADAMTS18 MPP7 ATP6V1G1 ZNF618 MACROD1 GDPD5 ATF6 FAM3D RASAL3 AGPAT3 ANTXR1 SHB KIAA0930 DDX43 TSPAN9 DGCR2 NPAS2 DOK7 HAS1 CPN2 F11R NFATC1 SERPINB6 RHOBTB2 DOCK6 FSTL4 CHDH SNX27 PSME3 CGN ZAN SIX3 ATP1A2 STXBP4 TARS1 AIFM3 ARNT2 CEACAM21 CIMIP2C ITSN2 SCG5 CRPPA FAM228A PKP3 MCHR1 GSG1L LIN28B CERS3 MMEL1 STARD13 SOBP RBM46 SPAG17 DEXI PTPRS ENPP3 SS18L2 SLC17A4 PDGFC DMPK HIBADH KCNG2 CTSA TPGS1 SLC29A1 DNAH10 SEMA6A FYN BIVM-ERCC5 RCN3 CCDC88B CTIF SNRK PCID2 TSHZ2 LAPTM4B RASEF PSG2 COL22A1 GORASP1 TSHZ1 KRT6A SNX21 ZNF608 SIPA1L1 SLIT3 MTX2 IFI27L1 SLC13A4 ALPK3 GRXCR1 IGF2BP1 TRIM26 ADCYAP1R1 LOXL2 SEL1L2 JAZF1 ERICH1 INS-IGF2 ACSF3 LMAN1L SPO11 LTB4R TBX5 ZNF280D LARGE1 EMP2 UBE2J2 COX6A2 CRY2 KICS2 ZNF165 C12orf56 AFAP1 FAM53B PABPC1L MED7 NCEH1 C1orf21 CRTAC1 TNFAIP8 IMMP2L EGFL8 KCNAB1 LRRC3B CATSPERE UQCC1 NOL10 PKIB ZNF385B LDLRAD3 ATP1A1 GATA4 SH2D3C RASSF9 STK4 CD109 DHRS2 WBP2NL AMOTL2 PLA2G2A SLC25A42 JRK SEC31B GPR75 TRIM15 CLC ZNF549 DNAH11 VPS51 TMEM120A CHI3L2 FGF7 SPRTN VPS45 LOC728392 DDA1 NPL MEIG1 MIB2 ARHGAP26 EGF PDE7A JARID2 USP10 BCL11A SHANK2 SEC24A PRR23C LIMCH1 ASH2L PRDM9 COLEC11 ASIC2 MAP3K7CL PDE4C PIK3AP1 EVC2 DPPA2 PLEKHM3 EVL PDCD1 TGFB3 PAMR1 ELK3 CYP2E1 THRB CPN1 SLC6A5 MS4A10 SERPINF2 CIP2A PPFIBP2 SIL1 COL15A1 PLEKHG5 ADSS2 ATXN2 LCP1 FAM151B ZYX SCAF11 THADA PRRT4 WASL NME9 NTM PTPRN2 LTBP3 ZFAND1 OR56A4 PHTF2 PAX5 MRNIP SPINT2 SOWAHB STPG1 SERBP1 ADGRL2 MKRN2OS LMTK1 COX10 RAB4A MICU2 SLC45A4 MET MAGI1 ARHGEF4 EVA1C ZNF346 FAF1 ACSM5 ST8SIA2 ALG9 TMCC2 IFIH1 UBN1 ZNF837 MMRN1 FUT6 IL12RB2 GRIK2 ADORA1 C6orf132 NRCAM IQCE YTHDC1 DISP1 ASXL1 SV2B TEX30 CDH4 CERKL CCDC146 MYLK CSNK1A1 SDCCAG8 DDX6 PTDSS1 CHST3 AUTS2 AURKB NAT10 PRKAR1A RGSL1 SDC4 GPX3 MCTP1 MAPK1 C18orf54 HAPLN3 ARHGAP40 SKI ABI1 CCDC68 OR2M3 CALML6 UBE2K TSPAN18 HPCAL1 EID2B SLC16A14 MCM8 HECTD2 LGMN FOXP2 INPP4B UBE2D2 ALX3 PRKAG2 DIPK2A NPM3 RREB1 FEZF1 FMN1 INTS8 NPC1L1 VOPP1 GFPT1 DHX40 MYG1 VWA1 OCLN RTP5 HSPBP1 ADAMTS8 STAT4 CBFA2T3 TENM2 GRM7 UBAP1 KLLN ELMO1 CAMSAP1 PHACTR1 MMP21 PADI1 MRPL12 KCNH7 INPP5A PCDHB3 SNX9 GAL GNA15 HEPHL1 CDC42 FAM227A DCTD FGF8 RERE EPB41L4A WWP1 TRIM2 PCDHGA4 CDC42BPB BMP7 TNR CNGA3 SCAMP2 FGF11 TBC1D14 SLC39A8 ACBD6 PRDM11 OR10S1 NTRK1 NHEJ1 PDE4D ZSCAN26 MYO5B CDC20B SYNGAP1 MLF1 CR1L LRRC8C FRMD4B DCTN2 METTL6 DBNL KAT6B WDR25 KRTAP1-5 WRNIP1 SLC11A2 DOCK1 MGAT4A BARD1 CNBD1 NT5DC2 RNASE12 GLT1D1 PRELP DNAJC1 ICOSLG PSME2 APBA1 PKN1 SACK1A ERC2 KCNJ6 KCTD14 ENDOD1 AS3MT SAMD4A WWP2 TMEM91 CHST9 CADPS2 TMEFF2 ZNF644 NHERF2 EFNA3 MKLN1 NTN1 NPSR1 ALX4 FNDC3B KCNK1 CFAP69 DDHD1 KIRREL3 SLC22A14 CHRNE AP3B1 TNRC6A JCHAIN CLN8 MED20 NXN AOPEP SLC41A3 PLOD2 PDLIM1 CDH22 AGL LRP1 ERP29 AHCTF1 SLC38A12 RMI1 CACNA1H TPD52L1 HPSE2 PRKCE IRF6 SLCO2B1 KCNQ2 CARS2 NINJ2 POLA2 DPPA5 EPB41L3 FARP1 PAIP2 SYT7 AK2 SARDH RNF135 EIF4E3 DVL3 RGR SMYD1 LMX1A AKR1C2 KISS1 RYBP BCAS3 USP48 CAPZA1 SHROOM3 LTBP4 SRCIN1 ALOX12 SYNPO OR11G2 PFKFB4 DAB2IP TMPRSS4 CCSER1 SPIDR EXOC1 KIAA1217 ANAPC11 TTLL6 SLF1 HSD17B2 COCH MROH1 SKAP1 KCNMA1 KTI12 TECPR2 C12orf76 CRIP2 ZFYVE28 NUS1 C10orf90 RBFOX2 APOLD1 FGFR4 GSK3B ZDHHC20 LRTM1 SERPINE3 DLGAP2 BTBD18 ESRP2 MTCL2 PLEKHH2 CAT NTRK2 ZBTB9 NSMCE2 SLC51A NCAPD2 GBA3 LPP PRTG RCSD1 PFKFB3 TMCC3 LEUTX DLX5 CYB5R3 OR6C70 RFTN1 PGPEP1 COL4A4 ASGR1 GCC2 ZNF232 RSBN1 RFX1 UPP2 PUS3 MOSPD3 POMT1 ADCY3 EIF4G2 EOGT MGP LGALS12 GLIS1 LGALS8 DENND1A PYY TSNARE1 FYB1 AP1S3 TAFA1 SCNN1D LRRIQ4 EPHA4 SARNP SPC24 LPAR1 GPR26 QTMAN C1orf210 TMEM132C CPA4 TMEM154 NCOR2 PDIA6 GRHL1 ARHGAP21 FARP2 GRB2 CCDC87 ZNF777 SCUBE2 COL23A1 LAMA1 CPLX2 DENND5A GRM1 ELAVL4 COLQ MSRA PEX5L DLK1 C2orf72 ANO5 ARSG MYL3 DOCK9 RB1 DDR1 EPS15 NTNG1 H3C6 PTPRH KLHL1 YPEL1 NKX6-1 FBN3 ATG12 MOB1B FAM178B HOATZ CCDC172 SULF1 PITPNM3 PURA IGF1R GPC6 NALF1 PLXNC1 BKGD MCMBP KCNIP4 DLG2 ZNF709 CYP19A1 GRIA2 CBLB CFAP65 LRRC20 KMT2E SERPINA12 ZBP1 SMCO3 ITK CCBE1 GOLGB1 TMEM116 NFIB CREB5 SLC25A20 TRPM8 BAIAP2L1 PALMD ATP6V1A EPB41L2 TEK CHST12 CCDC62 KCNG1 TNFRSF8 SLC35F3 PACS1 SYTL3 PLEKHA7 UBE2J1 RMND1 MYO7A OR4K5 PHYHIP ACE ACVR1 PCBP3 KSR1 ESAM GLMN OPTC BBS7 PA2G4 MYLK3 SORBS2 BANP KCNA3 COL4A1 PLD2 WDFY4 DTNA ZNF713 CD44 TNPO3 WNT7B KIF1C UGT3A1 RPGRIP1 ZKSCAN5 FGF18 ATRNL1 SLC38A9 ACTL8 CD82 SENP5 DST PROM1 FGGY NFATC2 LRIG1 WNT4 SMG9 CSMD1 FRS3 TRA2A PDE8A ZNF396 SLC11A1 JCAD CECR2 PRPF38B ATP2A1 MYBL2 DNAJB12 CEP85L DAAM2 MRPS9 KCNC1 MAPRE3 NPAT SLCO3A1 HNRNPF CHSY1 NLGN1 ZNF598 MTFMT ERICH3 RASA3 IZUMO2 CMAS PPT2 FGF14 SIDT1 PON1 CTDSP2 MAFG HKDC1 BAIAP2 SZRD1 LIPG IL18 PLD5 ADGRD1 BCAR1 HEPACAM2 PARVG CDKN1B STK3 TENM3 HECA PREPL MIOX GRIK4 BEND5 SYCP1 ADGRB2 CMIP ANKS1B USP14 SNCB SYTL2 SPATA13 RAI1 PAG1 DOHH POU6F2 KCTD6 GRM5 PANX3 HEATR3 HK1 SPTBN1 EPHB1 GPAM NEURL1 BTBD9 GRID2 RBM20 ZBTB47 KCNS2 GPR19 GLP1R TRAPPC13 CFAP97D1 EIF2B3 RNMT TSPAN12 IL1R1 AREL1 ZYG11B EXT1 KRT5 NRG1 ANK3 KRABD3 ANK2 CELF3 EPB41 PRRC2A RCL1 ZNF322 MACROH2A1 PATL2 SYBU BACH2 ADCY5 DPH6 AQP1 ANKRD11 GLUD1 CACNG7 TRPV3 ADGRG6 CAMK2G ANO1 CALD1 NMT1 SLC44A4 KCTD11 HLA-DQB2 GIPR SHC2 TTN MRGPRX4 CELF2 MYH9 MTMR7 PSD TAPBP TRIM7 OR5AK2 RGMA NRXN1 PTPN21 CACNG6 SLC6A1 HECW1 VWA5B2 TLDC2 GLIS3 ASZ1 XRRA1 UBE3D SLC25A17 TP73 PNLIPRP3 TBC1D10C OSBPL5 PPFIBP1 PAX1 TRABD2B NOL6 DYTN VPS37C KNL1 ZBTB32 ZC3H11A ADSS1 FAM124A MAK PRRT1 RNF185 SLC35D3 LRP8 PDGFD CBY3 SLC5A1 MAP2K6 TPD52 ANPEP VPS53 ITGB5 REX1BD NXPH4 CNGB1 ATP13A1 TEX9 GLIS2 RIPOR2 KIF13B FAAP20 SIRAL2 STON2 FNBP1 GALNT9 MBNL2 SCAND3 XPO4 PRDM1 MYRF NLRP9 TRAPPC12 ST6GALNAC3 RAPGEF3 ADPRHL1 C20orf173 ANKRD24 SGK1 LYST ZNF607 TTC39A ADCYAP1 NECAB1 TPO GMDS CIMIP4 SPATA20 ZMYM6 CARTPT VPS50 SYT14 ARFGEF3 CYFIP1 GALNT18 ALK P2RX6 WARS2 CCDC50 CDC42BPA DYNC1H1 ACOT7 RFXAP CABP1 TNRC6B PSMA1 MAP1B COL5A1 NOXO1 CEP112 B3GALT4 TMEM216 CPEB4 CELF5 NIM1K CELA1 NR3C2 CACNA1E TRAF3IP2 CREB3L4 MAD1L1 MRPS27 ITGAX TYSND1 LAT2 CCDC86 TMEM260 SOX6 RIN2 NPY5R MOV10L1 ZNF704 ILF3 ITIH2 HAPLN4 RUNX2 FEZ1 PRCC SELPLG PRKG2 LGSN PRKDC TEAD1 CD59 DMRT1 MARS2 ITGBL1 LINGO1 MED6 SLC68A1 POLR3A CAPS UNC13D SLC37A2 IDO1 CDH18 RAB3B TBX18 CEP70 ADRM1 TMEM208 TIAM2 RNF186 DLC1 SAV1 ZNF891 NAPA FAM163A LONRF2 CRIM1 XXYLT1 METTL13 SBK2 PAQR9 MMP9 LIMA1 TRIM63 LTBP1 LAMP3 CPLX1 GMPR GOLM2 CLMP ABCF1 ADGRA1 PBX4 NLRP1 CNOT6 RGS20 MYO1D MMP12 ADRA2C NDUFS6 FAM168A TM4SF18 UFSP2 PGGT1B SYTL1 LGR4 EYA3 ZNF268 RTP4 FMNL2 RBFOX3 PRAG1 PAX2 LMF1 APP TANC1 PLCH1 DNAI2 PAM16 PRCD EXD3 SYT17 ALAD ZNF280A PARM1 SHISA7 CTDSPL MCOLN3 IRX3 VTI1A MAFA HIVEP3 KLHL14 FAT4 EFCAB6 AK7 SH3PXD2A UNC13C NDUFA12 FRMD4A SPAST OSMR RELN CHST1 ST3GAL1 KMT2A FGF9 MISO1 GFPT2 IDH2 ACBD4 PTPRE SRGAP1 GSG1 ABI3BP GPR161 OR8D1 ZP1 ADAR GCNT2 HS3ST1 SNED1 PRDM4 LUZP2 MMP14 CDK14 ABCD4 SPATS2 ROBO4 RAB8A CYP24A1 EXOC4 MYO3B KIF12 NXPH1 STK32C PIGB

Column: 41598_2020_72730_MOESM20_ESM.xlsx-a-Gene_name
Caption: Suppl. File 10
Genes (31): HOXA3 HOXA2 HOXB3 HOXB7 HOXA5 HOXA7 HOXC12 HOXB8 HOXC9 HOXC8 HOXD8 HOXC11 HOXB4 HOXD3 HOXA9 HOXD12 HOXD10 HOXA10 HOXC4 HOXB6 HOXC13 HOXA11 HOXC6 HOXB13 HOXB1 HOXB5 HOXD11 HOXA4 HOXA13 HOXC10 HOXC5

Column: 41598_2020_72730_MOESM16_ESM.xlsx-6a-Unnamed_2
Caption: Suppl. File 6
Genes (152): PHACTR4 RAB5C ESRRG IQCF3 MAML2 ZIC2 LCLAT1 CEMIP MBNL2 ACOX3 POLA2 SORBS3 TNFRSF1A WDFY4 RPS6KL1 ATP1B1 MEGF10 MAP4K4 PAK2 CCDC59 STXBP6 MAP2K4 GNG7 SMAP2 HORMAD2 THSD4 NPAS3 GAS7 SLC7A5 PPM1L PBX1 AFAP1 DNAAF11 ADGRF5 TDG EGF GABRG3 GNA14 HP1BP3 TMEM67 PDGFC FSTL5 PCDH15 CYP7B1 ZNF549 VXN TAF1B SNAP25 ALG6 CAPZB ABTB2 MANBA RNF144A PLCH1 RAB29 DCSTAMP DOK6 ITGAX ALPK2 GRID1 OPCML MYH9 CAMK1D FGGY TUBG2 TBX3 CATSPERT FERMT2 TANGO6 MRPS33 DEFB134 NAA60 WNT2 TAAR2 SEMA6A CHODL CHRM5 LYST MICAL3 NOL10 GABBR2 RBM22 DAP EXOC6B STAU2 TESPA1 NUAK1 FRMD4A RRAS2 UBAP1 DGKB ATRNL1 PRDM8 FOXP1 STK38 CHST13 APMAP MIDEAS ELOVL2 PAPSS1 SMG5 AKAP6 MOB1B CRISPLD1 AGO2 CAMK2G CCDC9B CCNY PRDM11 MLANA RANBP9 FAM114A1 RAB4A TOX ANAPC11 TXNRD1 MISP NET1 KDM4B SLC10A7 NADK CRIM1 HMGCLL1 SULF2 TNNT3 TSPAN9 DNAI3 SLC14A2 DAAM2 LTBP4 RAD51B BCL9 GET4 RMI1 BMP5 HMOX2 FHOD3 CRTAM PRAMEF1 NMT2 WWC2 VWC2L LASP1 PLXNC1 ADAM22 RPTOR CHMP4B SMAD2 RASL12 XXYLT1 SUSD6 OGDH

Column: 41598_2020_72730_MOESM16_ESM.xlsx-6c-Unnamed_2
Caption: Suppl. File 6
Genes (5): RRAS2 RAB4A RASL12 RAB5C RAB29

Column: 41598_2020_72730_MOESM16_ESM.xlsx-6d-Unnamed_2
Caption: Suppl. File 6
Genes (15): DGKB NUAK1 NADK FGGY RPS6KL1 PAPSS1 PAK2 CAMK2G MAP4K4 ALPK2 MAP2K4 STK38 LTBP4 CRIM1 CAMK1D

Column: 41598_2020_72730_MOESM16_ESM.xlsx-6g-Unnamed_2
Caption: Suppl. File 6
Genes (11): GAS7 PHACTR4 AFAP1 MICAL3 FERMT2 CAPZB FHOD3 DAAM2 LASP1 TNNT3 MYH9

Column: 41598_2020_72730_MOESM16_ESM.xlsx-6i-Unnamed_2
Caption: Suppl. File 6
Genes (7): PDGFC MYH9 PAK2 RRAS2 ITGAX CHRM5 EGF

Column: 41598_2020_72730_MOESM11_ESM.xlsx-1e-Gene_Symbol
Caption: Suppl. File 1
Genes (67): ADRA2B KCNJ2 NOS1 CHRNB4 JARID2 GATA5 CALM1 SSTR2 TRPM4 NR4A3 PRKG1 HSPB6 PDE9A NEUROG1 CHGA ADORA2B KIT TACR1 NOS1AP PLCE1 DSG2 DOCK5 TNNI3 SUMO1 NMU KCNQ1 CAV1 SPHK1 F2R GTF2IRD1 TNFRSF1B KCNB2 UCN KCNMA1 DAPK3 ACTN3 PTGS2 PDE4D SCN5A RYR2 NPNT PTK2 PPARA DSP CAMK2B PPP3CA CAMK2D CACNA1C ADRA2A PDE4B ROCK1 BIN1 SRF ADRA2C MYL9 ATP1A1 ATP2B4 TPM1 YY1 LMNA CCN2 GHSR PRKCA SMAD7 PRKACA ADRA1B HDAC4

Column: 41598_2020_72730_MOESM11_ESM.xlsx-1f-Gene_Symbol
Caption: Suppl. File 1
Genes (51): HSPB6 DSP SSTR2 RYR2 PRKACA UCN CAMK2D ADRA2B PTGS2 CHRNB4 ACTN3 KIT KCNMA1 SMAD7 BIN1 PRKG1 TNNI3 KCNJ2 NPNT ATP1A1 ADRA2A SCN5A CAV1 TPM1 TRPM4 CHGA PDE4B PLCE1 NMU KCNB2 GHSR DOCK5 ADRA1B KCNQ1 DAPK3 SUMO1 CCN2 CACNA1C SPHK1 TACR1 NOS1AP MYL9 ADRA2C PDE4D DSG2 ADORA2B SRF HDAC4 CALM1 NOS1 F2R

Column: 41598_2020_72730_MOESM11_ESM.xlsx-1h-Gene_Symbol
Caption: Suppl. File 1
Genes (171): CEBPA GNG11 PTCH1 BMP4 IGF2 PPARG NCOA1 FGF8 EGLN3 GNAQ FGF5 IFNAR2 FGF4 WNT9A BCR CCND3 CDH1 LAMA1 HDAC2 BID PRKCB ADCY6 IL4R BIRC5 GNG7 AXIN2 WNT4 CCDC6 ADCY5 MECOM JUN PLCB3 ETS1 DLL1 PLCG1 WNT5A PLEKHG5 PRKCA AKT1 WNT3 MAPK8 CALM1 FGF19 RASSF1 WNT10A TRAF5 E2F3 HHIP CXCL12 FAS DAPK1 DLL4 KEAP1 AGTR1 FGF3 TXNRD1 RET TRAF3 IFNGR2 NFE2L2 PTGER3 BAD GNAI1 VEGFA BMP2 COL4A3 CDK6 LAMA3 PRKACA ROCK1 SKP1 SOS2 TCF7L2 DVL1 FZD6 PDGFB RASSF5 CCNA1 CAMK2B TGFBR2 CKS2 ALK EGLN2 RBX1 PTGS2 FRAT1 FZD8 RAC3 SUFU BAK1 WNT1 GLI3 MMP2 ADCY3 COL4A2 PIK3CA FRAT2 F2R LAMB1 CASP7 FZD7 DLL3 TCF7 COL4A1 RUNX1T1 ITGA3 EPAS1 RUNX1 CCND2 CDKN1B PTGER2 MYC LPAR2 CTBP2 JAG1 LPAR6 PRKCG WNT7B WNT7A JAG2 FGFR3 GNG13 FGFR1 TGFA IL12A PLCB1 GADD45G CTNNA2 RASGRP1 NCOA4 ESR2 ABL1 LAMC2 GNG4 CCNE1 MLH1 NOS2 ARNT2 FGF9 HES5 CAMK2D SLC2A1 GNB4 KIT ITGA6 ADCY7 EDNRB CASP8 WNT6 EGFR RAC1 RELA IGF1R STAT5B FLT4 PTK2 FGF2 LAMA4 LPAR3 PMAIP1 CCND1 BBC3 MET DAPK3 HMOX1 FGF10 GNB5 GNAI2 RASGRP2 APC STAT6
